Source: Rummagene, which extracts columns of genes from supplementary tables. Genes are given as human symbols even where the study used another organism, and not in the table's order.

Genes (5): JAM2, NMB, IL7R, GRAP2, CAMP
Column: fvets-11-1473421.nxml-Table_3-Unnamed_3

Genes (15): GRK4, MX1, SAA1, HERC5, PLEKHA5, IL1R2, IL7R, RIGI, OAS1, CAMP, NMB, IKZF2, CCL4, MYRIP, CD40
Column: fvets-11-1473421.nxml-Table_7-Gene

Paper: PMC11795822
